Paper: PMC10362333 (part 1 of 3)
Gene lists read by software from the paper's tables and supplementary files (Rummagene). Names were converted to human gene symbols, whatever the organism studied; row order is not kept.

Column: mmc2.xlsx-Table_S2_LATE_InVitro-Unnamed_3
Caption: Supplemental Tables S1–S10 and S12
Genes (1809): AARS1 AARSD1 AATF ABCE1 ABCF1 ABHD10 ABI1 ABLIM1 ACADS ACADVL ACAT1 ACBD3 ACIN1 ACO1 ACOT11 ACOX1 ACP6 ACSL3 ACTA1 ACTB ACTBL2 ACTG1 ACTN1 ACTN4 ACTR3 ACTR6 ACYP1 ADAM17 ADAM9 ADAR ADD1 ADK ADNP ADPRS ADRM1 ADSL AFDN AFG2A AGFG1 AGTRAP AHCYL1 AHCYL2 AHNAK AHR AHSA1 AHSG AIFM1 AIMP1 AIP AK2 AKAP12 AKAP9 AKR1A1 AKR1B1 AKR7A2 AKTIP ALAS1 ALDH18A1 ALDH2 ALDH7A1 ALDH9A1 ALDOA ALDOC ALKBH1 ALKBH4 ALKBH5 ALYREF AMN1 AMZ2 ANAPC1 ANAPC16 ANKHD1 ANKRD17 ANO8 ANP32A ANP32B ANXA1 ANXA3 ANXA5 AP1B1 AP2A2 AP2S1 APC API5 APOB APRT ARAP1 ARCN1 ARFGAP2 ARFGEF1 ARFGEF2 ARHGAP32 ARHGAP35 ARHGEF2 ARHGEF5 ARHGEF7 ARK2N ARL14EP ARNT ARPC1B ARPC3 ARPC5 ASAH1 ASAP1 ASCC1 ATE1 ATF7 ATG14 ATG16L1 ATIC ATOSA ATP2B4 ATP5F1A ATP5F1B ATP5IF1 ATP5ME ATP5MG ATP6V1B2 ATP6V1D ATP6V1G1 ATP6V1H ATXN2 ATXN2L BABAM1 BAG6 BAIAP2 BAX BBX BCAM BCL10 BCL2L1 BCL9L BCLAF1 BECN1 BET1L BICD2 BIRC2 BLM BOD1 BOD1L1 BOLA2 BOLA3 BOP1 BPNT1 BRAF BRD2 BRD4 BRIX1 BROX BTAF1 BTF3L4 BUD13 BUD23 C12orf57 C17orf75 C1orf174 C1orf198 C1orf226 C5orf22 C7orf25 C8orf33 CA13 CAD CALM2 CALR CALU CAMK1 CAMSAP1 CAMSAP3 CAND1 CANX CAP1 CAPG CAPN1 CAPN15 CAPN2 CAPRIN1 CAPZA1 CAPZB CARS1 CASC3 CASP2 CASP3 CASP6 CASP7 CASP8 CAST CAT CBFB CBX1 CBX4 CBX8 CC2D1B CCAR1 CCAR2 CCDC12 CCDC124 CCDC134 CCDC32 CCDC50 CCDC97 CCNB2 CCNT1 CCNT2 CCS CCT2 CCT3 CCT4 CCT5 CCT6A CCT7 CCT8 CCZ1 CD59 CDAN1 CDC16 CDC27 CDC34 CDC37L1 CDC5L CDCP1 CDH1 CDH13 CDH3 CDK10 CDK13 CDK2AP1 CDK4 CDK6 CDSN CDV3 CEBPZ CENPF CENPW CEP170 CEP170B CEP43 CERT1 CFAP36 CFL1 CGGBP1 CHD4 CHKB CHMP1A CHMP2A CHMP4A CHMP4B CHMP4C CHMP5 CHORDC1 CHTF18 CHTOP CIAO2B CIRBP CKB CKMT1A CLASP1 CLDN23 CLIC1 CLIP1 CLMN CLNS1A CLP1 CLPX CLTC CMC2 CNBP CNDP2 CNN2 CNOT12 CNOT9 COG3 COL18A1 COMMD10 COMMD8 COMMD9 COPRS COPS4 COPS6 COPS8 COPS9 COPZ1 CORO1A CORO1B CORO2A COTL1 COX17 COX5B COX6A1 COXFA4 CPNE2 CPNE4 CPNE7 CPOX CPPED1 CPSF2 CPSF6 CRELD2 CRTC1 CRYZ CSDE1 CSE1L CSK CSRP1 CSTB CTBP1 CTBS CTNNA1 CTNNB1 CTNND1 CTPS1 CTR9 CTSA CTSB CTSD CTSZ CTTN CTU2 CUTA CXorf38 CYB5B DBN1 DBNDD1 DBNL DBR1 DCAF6 DCD DCP1A DCTPP1 DDAH1 DDAH2 DDIT3 DDT DDX10 DDX19B DDX24 DDX31 DDX39A DDX39B DDX3X DDX41 DDX42 DDX46 DDX5 DDX51 DDX52 DDX54 DDX59 DERA DFFA DGCR8 DHPS DHX30 DHX38 DHX9 DIAPH2 DIDO1 DIP2B DIRAS3 DKC1 DLD DLG1 DLG3 DMAP1 DMTN DNAJB1 DNAJB4 DNAJC2 DNAJC9 DNASE2 DNLZ DNM1 DNM1L DNM2 DNMBP DNMT1 DOK1 DPCD DPF2 DPP9 DPY30 DR1 DSG2 DSP DST DSTN DTYMK DUS1L DYNC1H1 DYNC1I2 DYNC1LI1 DYNLL1 E2F4 EAF1 EBAG9 ECH1 ECHS1 ECI1 ECT2 EDC4 EDF1 EEA1 EED EEF1A1 EEF1A2 EEF1AKMT2 EEF1B2 EEF1D EEF1E1 EEF1G EEF2 EEF2K EGLN1 EHD4 EHMT2 EIF2AK2 EIF2B3 EIF2B5 EIF2S1 EIF2S2 EIF2S3B EIF3A EIF3B EIF3C EIF3J EIF3K EIF3M EIF4A2 EIF4A3 EIF4B EIF4EBP1 EIF4G1 EIF4G2 EIF4H EIF5 EIF5A EIF5A2 EIF5B EIF6 EIPR1 ELOA ELOB ELP4 EMC7 EML2 ENAH ENDOD1 ENO1 ENO2 ENO3 EPB41 EPB41L2 EPCAM EPN1 EPN2 EPRS1 EPS15 EPS15L1 EPS8 EPS8L2 ERC1 ERCC6L ERGIC1 ERH ERI1 ERRFI1 ESD ESF1 ESRP2 ESS2 ESYT1 ETF1 ETFA ETFB ETFRF1 EXOC6 EXOC7 EXOSC2 EXOSC4 EXOSC7 EYA3 EZR FABP5 FADS1 FAF1 FAF2 FAHD2B FAM107B FAM117B FAM120B FAM167A FAM168A FAM168B FAM169A FAM234B FANCA FARSA FASN FASTKD4 FCHO2 FCHSD2 FDXR FH FHIP1A FHL2 FKBP10 FKBP1A FKBP1B FKBP3 FKBP4 FKBP9 FLII FLNA FLNB FLNC FLVCR1 FMR1 FN3KRP FNTA FOSL1 FPGT FREM2 FRMPD2 FSCN1 FTSJ3 FUBP1 FUBP3 FUS FXR1 FXR2 FYRD1 G6PD GAA GABPB1 GAK GALE GALK2 GALM GAMT GANAB GAPDH GAPDHS GAPVD1 GARS1 GART GATAD2B GATB GCLC GCN1 GCSH GDF15 GEMIN5 GET3 GET4 GFM1 GFPT1 GFUS GGA1 GIGYF2 GLG1 GLO1 GLOD4 GLRX GLUD1 GLUL GLYR1 GMFB GMPS GNB1 GNB2 GNB5 GNG10 GNG7 GNL1 GNL2 GNS GOLGA3 GOLGA5 GOLM1 GORAB GOSR1 GOSR2 GOT1 GOT2 GPALPP1 GPHN GPI GPS1 GPS2 GPT2 GPX1 GRIPAP1 GRN GRWD1 GSDMD GSN GSPT1 GSR GSTO1 GSTP1 GTF2E1 GTF2F1 GTF2F2 GTF2I GTF3C1 GTF3C4 GTPBP2 GUSB GYG1 H1-10 H1-2 H1-4 H2AC6 H2BC5 HADH HADHB HARS2 HCFC1 HDAC4 HDDC2 HDDC3 HDHD5 HDLBP HECTD1 HELLS HERC1 HEXIM1 HGS HINT1 HINT2 HMBS HMGA1 HMGA2 HMGB2 HMGB3 HMOX1 HNRNPA0 HNRNPA1 HNRNPA1L2 HNRNPA2B1 HNRNPA3 HNRNPD HNRNPF HNRNPH1 HNRNPH2 HNRNPH3 HNRNPK HNRNPL HNRNPLL HNRNPM HNRNPR HNRNPU HNRNPUL1 HNRNPUL2 HOMER3 HOMEZ HOOK1 HOOK3 HP1BP3 HS1BP3 HSD17B1 HSD17B4 HSDL2 HSF1 HSP90AA1 HSP90AB1 HSP90B1 HSPA14 HSPA1L HSPA2 HSPA5 HSPA6 HSPA8 HSPA9 HSPB1 HSPD1 HSPH1 HTATSF1 HTRA2 HUWE1 HYOU1 IARS1 IARS2 ICA1 IDH2 IDH3A IDH3G IDI1 IFI35 IFITM2 IGF2R IK IL18 ILF3 ILKAP IMPDH1 IMPDH2 INIP INO80C INPP1 INTS12 IPO5 IPO7 IPO9 IQGAP1 IREB2 IRF2BP2 IRF2BPL IRF5 IRS1 ISOC2 ISY1 ISYNA1 ITGA2 ITGA3 ITGB1 ITGB4 ITPRID2 IVD IVNS1ABP JADE3 JPT1 JUNB JUP KARS1 KAT7 KCMF1 KCTD10 KDM4A KDM5C KDM5D KDM6A KHDRBS1 KHSRP KIAA1191 KIDINS220 KIF13A KIF18A KIF21A KIF5B KIFBP KLC2 KLF5 KLHL29 KMT2A KPNA2 KPNA3 KPNA4 KPNB1 KRI1 KRT10 KRT18 KRT19 KRT8 LAD1 LAMB1 LAMTOR5 LANCL1 LAP3 LARP1 LARP4 LARP4B LARP7 LASP1 LBX1 LEMD3 LETM1 LGALS1 LGALS3BP LIG1 LIMA1 LIMD1 LIN7C LIN9 LMAN1 LMAN2 LMNA LMNB1 LMNB2 LMO4 LRBA LRCH1 LRCH3 LRPAP1 LRRC20 LRRC42 LRRFIP1 LSM12 LSM14A LSM2 LSM3 LSM5 LSR LTA4H LTV1 LUC7L LUC7L2 LUC7L3 LYPLA1 LYRM1 LYRM2 LYRM4 LZTFL1 LZTR1 MACF1 MACROD1 MACROH2A2 MAEA MAGEB2 MAGED1 MAP1B MAP1S MAP2K1 MAP2K2 MAP2K3 MAP2K4 MAP3K1 MAP3K21 MAP4 MAP7 MAP7D3 MAPK1 MAPK14 MAPK15 MAPK1IP1L MAPK3 MAPKAPK3 MAPRE1 MAPRE2 MAT2B MATR3 MCC MCCC1 MCCC2 MCFD2 MCM2 MCM3 MCM4 MCM5 MCM6 MCMBP MCRIP1 MDC1 MDH1 MDH2 MDM4 MED12 MED14 MED15 MED22 MEMO1 MEPCE METAP1 METAP2 METTL1 METTL15 METTL3 MFAP1 MFF MGA MGME1 MIF MISP MKI67 MKLN1 MLH1 MMAB MMP14 MMUT MNAT1 MOB1A MOB1B MOCS2 MOCS3 MORC3 MPI MRPL12 MRPL21 MRPL23 MRPL38 MRPL4 MRPL45 MRPL52 MRPS17 MRPS23 MRPS27 MRPS28 MRPS35 MSH2 MSH6 MSI2 MSN MSRB2 MT1B MT1E MT1H MT1M MT1X MT2A MTA1 MTA2 MTA3 MTAP MTBP MTDH MTHFD1 MTHFD1L MTHFD2 MTMR1 MTOR MTPN MTUS1 MUC6 MYBBP1A MYH10 MYH14 MYH9 MYL6 MYL6B MYO1B MYO9B MZT2B N4BP1 NAA10 NAA15 NAA25 NAB1 NACA NAE1 NAP1L1 NAP1L4 NASP NAXE NBDY NCAPH NCBP1 NCBP3 NCKAP1 NCOA5 NCOR2 NDRG1 NDUFA2 NDUFA3 NDUFAB1 NDUFAF7 NDUFB11 NDUFB9 NDUFS1 NDUFS6 NDUFV2 NEDD4 NEDD4L NEK9 NELFA NELFE NEMF NF2 NFATC2IP NFKB1 NFKB2 NFXL1 NGDN NGLY1 NHERF1 NHP2 NHSL3 NIBAN2 NIFK NIP7 NKRF NMD3 NME2 NOL10 NOL7 NOL8 NOLC1 NONO NOP10 NOP14 NOP16 NOP2 NOP53 NOP58 NOSIP NPM1 NR2C2AP NRDE2 NSA2 NSD1 NSF NSRP1 NSUN2 NTMT1 NUBP1 NUCB1 NUCKS1 NUCLEOLIN NUDCD1 NUDT15 NUMA1 NUP107 NUP188 NUP205 NUP43 NUP85 NUP98 NXN OAS3 OAT OGA OPLAH ORC6 OSBP OSBPL3 OSGEP OTUD4 OTUD6B OXR1 P4HB P4HTM PA2G4 PAAF1 PABIR2 PABPC1 PABPC4 PAFAH1B1 PAFAH1B2 PAIP1 PAK2 PALLD PALM PAPOLA PARD3 PARN PARP1 PATL1 PAWR PCBD1 PCBP1 PCBP2 PCK2 PCM1 PCMT1 PCNA PDAP1 PDCD11 PDCD4 PDCD5 PDCL3 PDE4DIP PDE5A PDHB PDHX PDIA3 PDIA4 PDIA6 PDLIM5 PDP1 PDS5B PDXDC1 PDXK PDZD11 PEBP1 PEPD PEX5 PFAS PFDN2 PFDN5 PFKP PFN1 PFN2 PGBD2 PGM2 PGP PHF21A PHF3 PHGDH PHLDB1 PHLDB2 PHPT1 PI4KA PICALM PIH1D1 PIK3C2B PIK3R2 PIP4K2A PIP4K2B PKLR PKM PKN1 PKN2 PLA2G12A PLA2G4A PLCB3 PLCG1 PLEC PLEKHA1 PLEKHF1 PLEKHF2 PLEKHM2 PLIN3 PM20D2 PMM1 PMM2 PMPCB PMVK PNMA5 PNN PNPT1 POC1A POC1B POLDIP3 POLE POLE4 POLR1B POLR1C POLR1D POLR1G POLR2A POLR2D POLR2E POLR2I POLR2L POLR2M POLRMT POMP POP1 POP7 POTEE POTEI POU2F1 PPA1 PPA2 PPFIA1 PPFIBP1 PPIA PPIAL4G PPIH PPIP5K1 PPL PPM1G PPP1CC PPP1R12C PPP1R13L PPP1R14B PPP1R14C PPP1R16A PPP1R2 PPP1R21 PPP1R7 PPP1R9A PPP1R9B PPP2R1A PPP3CB PPP4R1 PPP4R2 PPP5C PQBP1 PRCC PRDX1 PRDX3 PRDX4 PRDX5 PRDX6 PREP PRKAG1 PRKAR1A PRKCA PRKCI PRKCSH PRKDC PRKRA PRMT5 PROSER2 PRPF19 PRPF31 PRPF4 PRPH PRPS1 PRPS2 PRPSAP1 PRPSAP2 PRR14L PRRC2C PRXL2B PSAP PSAT1 PSD3 PSIP1 PSMA1 PSMA2 PSMA3 PSMA5 PSMA6 PSMA7 PSMA8 PSMB3 PSMB4 PSMB6 PSMB7 PSMC2 PSMC3 PSMC4 PSMC6 PSMD1 PSMD10 PSMD12 PSMD4 PSMD6 PSME1 PSME2 PSPC1 PSPH PTBP1 PTBP3 PTDSS1 PTMA PTP4A2 PTPN11 PTPN12 PTPN23 PTPRJ PTRHD1 PUDP PURB PUS7 PWP1 PXN PYCR1 PYCR2 PYGO2 RAB11B RAB12 RAB17 RAB1B RAB21 RAB3IP RAB6A RABEP1 RABIF RABL6 RAC2 RAC3 RACGAP1 RACK1 RAD51C RALY RAN RANBP2 RAP1GAP RASA1 RASA2 RAVER1 RB1 RBBP6 RBBP7 RBFA RBFOX2 RBM10 RBM17 RBM22 RBM26 RBM27 RBM33 RBM39 RBM48 RBM8A RBMS2 RBP1 RBX1 RCC1 RCC2 RCN1 RCN2 RECQL5 REEP5 REL REPIN1 REPS1 REXO4 RFC2 RFC4 RGPD8 RGS10 RHOC RILPL1 RIN1 RIPK2 RMI2 RMND5A RNASEH2A RNASEH2B RNASET2 RNF114 RNF115 RNF126 RNF2 RNF20 RNF213 RNF214 RNGTT RO60 ROCK1 ROCK2 RPA1 RPA2 RPAP1 RPAP3 RPE RPEL1 RPL10 RPL11 RPL12 RPL13 RPL13A RPL14 RPL17 RPL18 RPL18A RPL19 RPL23A RPL24 RPL27A RPL28 RPL29 RPL3 RPL31 RPL32 RPL34 RPL36 RPL4 RPL5 RPL6 RPL7 RPL7A RPLP1 RPLP2 RPN2 RPP14 RPP38 RPP40 RPRD1A RPRD1B RPRD2 RPS11 RPS12 RPS14 RPS15A RPS16 RPS18 RPS19 RPS2 RPS21 RPS24 RPS27L RPS28 RPS3 RPS3A RPS6KA3 RPS6KB1 RPS8 RPS9 RPSA RRAS RRBP1 RRP1 RRP15 RRP1B RRP9 RRS1 RSBN1 RSL1D1 RSRC1 RTCB RTN4 RUVBL2 RWDD1 S100A10 S100A16 S100A7 SACK1F SACM1L SAFB SAFB2 SAMHD1 SAP130 SAP30L SARNP SART3 SASS6 SBDS SCAF1 SCAF11 SCAMP3 SCFD1 SCPEP1 SCRN1 SDAD1 SDE2 SDF2 SDHB SDSL SEC14L2 SEC16A SEC22B SEC24D SEC61B SEPHS1 SEPTIN10 SEPTIN11 SEPTIN7 SEPTIN8 SEPTIN9 SERBP1 SERF2 SERPINB5 SERPINB9 SERPINC1 SERPINE2 SERPINH1 SETX SF1 SF3A1 SF3B1 SF3B2 SF3B5 SFN SFR1 SGTA SH2D3A SH2D4A SH3BP1 SHC1 SHMT2 SHTN1 SIAE SIRAL2 SIRT1 SIRT5 SIX4 SKA1 SKIC8 SLAIN2 SLBP SLC12A2 SLC16A1 SLC1A6 SLC24A1 SLC38A1 SLC4A1AP SLC9A7 SLIRP SLITRK5 SLTM SMAD2 SMAD4 SMARCA4 SMARCC1 SMC5 SMCHD1 SMG7 SMG9 SMNDC1 SMPDL3B SMS SMTN SNRNP200 SNRPA SNRPB2 SNRPC SNRPF SNRPN SNUPN SNW1 SNX2 SNX4 SNX5 SNX6 SNX9 SOD1 SOD2 SON SOWAHC SP1 SP100 SP3 SPAG5 SPAG9 SPCS2 SPRYD4 SPTBN1 SQSTM1 SRI SRM SRP14 SRP19 SRP72 SRP9 SRPK1 SRPK2 SRRM1 SRRM2 SRRT SRSF1 SRSF2 SRSF3 SRSF5 SRSF6 SRSF8 SRSF9 SSB SSU72 ST7 STAM STK11 STK26 STK38L STK39 STK4 STMN1 STRN STRN4 STX5 SUCLG1 SUCLG2 SUGP1 SUGP2 SUGT1 SUOX SUPT5H SUPT6H SUPV3L1 SURF6 SYAP1 SYF2 SYNCRIP SYNE2 SYT5 SZRD1 TAB2 TACC2 TACC3 TAF10 TAF11 TAF15 TAF8 TAGLN2 TALDO1 TANK TARDBP TARM1 TAX1BP3 TBC1D17 TBC1D22A TBC1D23 TBC1D2B TBCB TBCC TBCEL TBK1 TBL1XR1 TBL3 TCEA1 TCF20 TCF25 TCOF1 TENT4B TERF2 TES TFAM TFRC TGM2 THAP11 THAP12 THOC1 THOC3 THOC7 THOP1 THUMPD3 TIAL1 TIGAR TIMCC TIMM10 TIMM13 TIMM8A TIMM8B TJP1 TKT TLCD2 TLE3 TLE5 TLN1 TMED1 TMED10 TMED4 TMED7 TMEM165 TMOD3 TMPO TMSB10 TNIK TNNI3K TNRC6B TNS3 TOLLIP TOM1 TOM1L2 TOMM22 TOMM5 TOMM70 TONSL TOP1 TP53BP1 TP53RK TPD52L2 TPI1 TPP1 TPP2 TPR TPT1 TRA2A TRA2B TRAF2 TRIM24 TRIM25 TRIM28 TRIM56 TRIO TRIP11 TRIP12 TRIP4 TRMT1 TRMT13 TRMT1L TRMT2A TRMT5 TRMT6 TRUB1 TSC22D1 TSEN2 TSEN54 TSFM TSLIG1 TSSC4 TST TTC4 TTF1 TTF2 TTI1 TTI2 TUBA1A TUBAL3 TUBB TUBB2A TUBB3 TUBB6 TUBB8 TUBGCP2 TUFM TWF2 TXLNA TXN TXN2 TXNDC17 TXNDC5 TXNL1 TXNRD1 TXNRD2 TYMP U2AF2 U2SURP UBA1 UBA2 UBA3 UBA5 UBA52 UBA6 UBAP2L UBASH3B UBE2C UBE2E2 UBE2G1 UBE2I UBE2O UBE2Q1 UBE2S UBE2Z UBE4B UBL5 UBL7 UBR3 UBR5 UBR7 UBXN1 UBXN4 UBXN7 UCHL3 UCHL5 UGDH UHRF1 UMAD1 UMPS UNC45A UNC50 UNK UPF1 UPF2 UQCC3 URI1 USO1 USP10 USP11 USP13 USP14 USP15 USP19 USP25 USP4 USP42 USP5 USP7 UTP14A VAMP2 VAMP3 VAMP8 VARS1 VCF1 VCL VCPIP1 VMP1 VPS33B VPS35 VPS35L VPS4A VPS51 VTA1 VTI1B VWA8 WARS1 WASL WBP2 WDFY1 WDR12 WDR3 WDR37 WDR43 WDR70 WIPF2 WNK1 WRAP53 WWP2 XPA XPNPEP1 XPO1 XPO4 XPO5 XPO7 XRCC5 YAP1 YARS1 YARS2 YBX1 YBX3 YIF1B YJU2 YTHDC2 YTHDF1 YTHDF2 YTHDF3 YWHAE YWHAG YWHAH YWHAZ YY1AP1 ZBTB10 ZBTB2 ZBTB21 ZC3H14 ZC3H18 ZC3H4 ZC3HAV1 ZC3HAV1L ZCCHC8 ZCRB1 ZFAND1 ZFAND6 ZFP90 ZFP91 ZFR ZFYVE16 ZMYM3 ZMYM4 ZNF143 ZNF146 ZNF185 ZNF24 ZNF326 ZNF408 ZNF512 ZNF618 ZNF622 ZNF668 ZNF692 ZNF740 ZNF787 ZNF830 ZPR1 ZW10 ZYX

Column: mmc2.xlsx-Table_S4_LATE_Cells-Unnamed_3
Caption: Supplemental Tables S1–S10 and S12
Genes (1706): AAR2 AARS1 ABCC9 ABCE1 ABI1 ACAD10 ACADVL ACAT1 ACBD5 ACOT11 ACOT9 ACOX1 ACP6 ACTA1 ACTB ACTBL2 ACTG1 ACTN4 ACTR3 ACTR6 ADD1 ADNP ADRM1 ADSL AFF4 AGFG1 AGPS AHCYL2 AHNAK AHNAK2 AHR AHSG AIP AK2 AKAP12 AKAP9 AKR1A1 AKT1S1 ALB ALDH18A1 ALDH2 ALDH7A1 ALDH9A1 ALDOA ALDOC ALKBH1 ALKBH4 ALKBH5 ALKBH8 ALYREF AMFR AMZ2 ANAPC1 ANAPC16 ANKLE2 ANLN ANO8 ANP32B ANXA1 ANXA3 ANXA5 AP2S1 APBB1 API5 APOBEC3D ARCN1 ARFGEF1 ARHGDIA ARHGEF7 ARID1B ARK2N ARL14EP ARMC10 ARNT ARPC1B ARPC3 ARPC5L ARPIN ASCC1 ASCC2 ATF7 ATG16L1 ATG7 ATIC ATP2B4 ATP5F1B ATP5IF1 ATP5ME ATP5MG ATP5PF ATP6V1B2 ATP6V1G1 ATP6V1H ATXN2 ATXN2L AURKB BAG6 BAIAP2 BAX BCAR1 BCKDHB BCKDK BCL2L1 BCL9L BECN1 BET1 BET1L BKGD BLM BLOC1S2 BLVRB BOD1L1 BOLA1 BOLA2 BOLA3 BOP1 BPNT1 BPTF BRD2 BSG BTAF1 BTF3 BUD13 BUD23 C11orf24 C12orf57 C1D C1orf198 C5orf22 C8orf33 CA13 CAD CALM2 CALML5 CALR CAMK1 CAMK2D CAMSAP1 CAMSAP3 CAND1 CAP1 CAPG CAPN1 CAPN2 CAPRIN1 CAPZA1 CAPZB CASC3 CASP2 CASP3 CASP6 CASP7 CAST CAT CBFB CBX8 CCAR2 CCDC102A CCDC12 CCDC124 CCDC134 CCDC32 CCDC6 CCDC71 CCDC77 CCDC90B CCDC97 CCN1 CCNB1 CCNB2 CCNF CCNT1 CCS CCT2 CCT3 CCT4 CCT5 CCT7 CCT8 CCZ1 CD55 CD59 CD81 CD9 CDC16 CDC25C CDC27 CDC34 CDC42BPA CDC50A CDC6 CDCA2 CDCA7L CDCP1 CDH3 CDK10 CDK12 CDK2AP1 CDK4 CDK5RAP1 CDK5RAP3 CDK6 CDV3 CENPM CENPS CEP41 CEP72 CEP97 CFAP36 CFL1 CFLAR CGGBP1 CHAF1A CHAMP1 CHCHD10 CHCHD6 CHMP2A CHORDC1 CIBAR1 CKAP2 CKAP2L CKB CKMT1A CLASP1 CLIC1 CLPTM1 CLTA CLTC CMC2 CNBP CNN3 CNOT9 CNPY3 COG3 COMMD10 COMMD8 COMMD9 COPB1 COPS4 COPS8 COPS9 COPZ1 CORO1A CORO1C CORO2A COTL1 COX15 COX17 COX20 COX5A COX5B COX6A1 COXFA4 CPNE2 CPNE7 CPOX CPPED1 CRABP2 CRYZ CSDE1 CSE1L CSK CSNK2B CSRP1 CSTF2 CSTF3 CTCF CTNNA1 CTNNB1 CTNND1 CTSA CTSD CTSL CTSZ CTU2 CUL1 CUTA CWC15 CWC27 CYB5B CYB5R3 CYTH1 DAB2 DAPK3 DAZAP1 DBF4 DBN1 DBNL DBR1 DCAF7 DCD DCP1A DCTN4 DDAH1 DDAH2 DDT DDX18 DDX20 DDX24 DDX31 DDX39B DDX3X DDX41 DDX46 DDX5 DDX51 DDX52 DDX54 DEK DFFA DGCR8 DHPS DHRS4 DHX15 DHX30 DHX32 DHX38 DHX57 DHX8 DHX9 DIAPH1 DIAPH2 DIAPH3 DIP2B DKC1 DLAT DLD DLG3 DLGAP5 DNAJB1 DNAJB4 DNAJC15 DNAJC7 DNASE2 DNLZ DNM2 DNMT1 DOCK9 DPCD DPF2 DPP9 DPY19L4 DPY30 DR1 DRD2 DSG2 DST DSTN DTYMK DUT DYNC1H1 DYNC1LI1 E2F4 EAF1 ECH1 ECHS1 ECI1 EDF1 EED EEF1A1 EEF1A2 EEF1AKMT2 EEF1B2 EEF1D EEF1E1 EEF1G EEF2 EGLN1 EHBP1L1 EHMT2 EIF1 EIF2AK2 EIF2B5 EIF2S1 EIF2S2 EIF2S3B EIF3A EIF3B EIF3I EIF3J EIF3K EIF3M EIF4A1 EIF4A3 EIF4EBP1 EIF4G1 EIF4G2 EIF4H EIF5 EIF5A EIF5A2 EIF5B EIF6 ELAC2 ELN ELOA ELOB ELOVL5 ELP4 EMC10 EMC4 EMC7 ENAH ENDOD1 ENO1 EPB41 EPCAM EPN2 EPOP EPRS1 EPS15 EPS15L1 EPS8L2 ERC1 ERCC6L ERH ERRFI1 ESF1 ESS2 ESYT1 ETF1 ETFB ETNK1 EWSR1 EXOSC2 EXOSC4 EZR FABP5 FAF2 FAM107B FAM114A1 FAM120A FAM120B FAM167A FAM168A FAM168B FAM234B FAM76B FAM91A1 FASN FASTKD1 FASTKD4 FAU FCHSD2 FH FHL2 FKBP1A FKBP1B FKBP3 FKBP4 FLNA FLVCR1 FMR1 FN3KRP FNTA FOSL1 FPGT FSCN1 FUBP1 FUBP3 FUS FXR1 FXR2 FYRD1 G3BP1 G3BP2 GABPB1 GAK GALK2 GAN GAPDH GAPDHS GAPVD1 GARS1 GART GAS2L3 GATAD2A GATAD2B GATB GCN1 GCSH GDF15 GEMIN5 GET4 GFM1 GFUS GGA1 GLI1 GLO1 GLOD4 GLRX GLS GLUD1 GLUL GLYR1 GMFB GNA13 GNB1 GNB2 GNB5 GNG10 GNG7 GNL1 GOLGA3 GOLGA4 GOLGA7 GOSR1 GOSR2 GOT1 GOT2 GPALPP1 GPATCH4 GPHN GPI GPS2 GPT2 GPX1 GRAMD1A GRHPR GRN GRPEL2 GSDMD GSN GSTO1 GSTP1 GTF2A1 GTF2B GTF2E2 GTF2F1 GTF2F2 GTF2I GTF3C2 GTF3C5 GTPBP2 GTPBP8 GUSB GYG1 H1-10 H1-2 H1-3 H1-4 H1-6 H2AC1 H2AC6 H2AZ1 H2BC1 H2BC5 H3-3A H3-4 H3C1 H4C1 HACD2 HACL1 HACL2 HADHB HARS1 HARS2 HAUS4 HAUS7 HCFC1 HDDC2 HDDC3 HDLBP HELLS HGS HIGD1A HINT1 HINT2 HINT3 HMBS HMGA2 HMGB2 HMGB3 HMGCL HMOX1 HMOX2 HNRNPA0 HNRNPA1 HNRNPA1L2 HNRNPA2B1 HNRNPA3 HNRNPC HNRNPD HNRNPDL HNRNPF HNRNPH1 HNRNPH2 HNRNPH3 HNRNPK HNRNPL HNRNPLL HNRNPM HNRNPR HNRNPU HNRNPUL1 HOMER3 HOOK1 HP1BP3 HS1BP3 HS3ST1 HSD17B4 HSDL2 HSF1 HSP90AA1 HSP90AB1 HSP90B1 HSPA1A HSPA2 HSPA4 HSPA5 HSPA8 HSPA9 HSPB1 HSPD1 HSPH1 HTRA2 HUWE1 HYOU1 IARS2 IDH3A IDH3G IDI1 IFI30 IFI35 IFITM2 IFT43 IFT54 IK IKBKG IL18 ILF3 ILKAP IMMT IMPDH1 IMPDH2 INCENP INO80C INTS12 IPO5 IPO8 IPO9 IRF2BP2 IRF2BPL IRF5 IRS1 ISCA1 ITGA2 ITGA3 ITGA6 ITGB4 ITGB5 ITPRID2 IVD IVNS1ABP JADE3 JPT1 JUNB JUP KANSL1 KARS1 KCMF1 KCTD10 KCTD5 KDM4C KEAP1 KHDC4 KHDRBS1 KHSRP KIAA1191 KIAA1671 KIF14 KIF18A KIF21A KIF22 KIF2C KIFAP3 KIFBP KLC2 KLF5 KLHL29 KLHL42 KMT2A KNTC1 KPNA2 KPNA3 KPNA4 KPNB1 KRT10 KRT18 KRT19 KRT8 KTI12 LAD1 LAMC1 LAMTOR3 LANCL1 LARP1 LARP4 LARP4B LARS1 LASP1 LCMT1 LDHA LDHB LEMD3 LENEP LETM1 LGALS1 LGALS3BP LIG1 LIMA1 LIMS1 LIN7C LIN9 LMAN1 LMAN2 LMAN2L LMNA LMNB1 LMNB2 LRBA LRRC20 LRRC42 LRRFIP1 LRRFIP2 LSM12 LSM2 LSM3 LSM5 LTA4H LTV1 LUC7L2 LUC7L3 LY6E LYPLA1 LYRM2 LYRM4 LZTFL1 LZTR1 MACROH2A2 MAEA MAGED1 MAGED2 MAN2B2 MAP1S MAP2K1 MAP2K3 MAP2K4 MAP4 MAP7 MAPK1 MAPK14 MAPK1IP1L MAPK3 MAPKAPK3 MAPRE1 MAPRE2 MAPT MATR3 MAZ MBNL1 MCAM MCCC2 MCFD2 MCM3 MCM4 MCM5 MCM6 MCMBP MCOLN1 MCRIP1 MCRS1 MDH1 MDM4 MDN1 MED12 MED14 MED15 MED20 MED22 MEMO1 MEPCE MESD METAP1 METAP2 METTL1 METTL14 METTL15 METTL2A METTL3 MFF MFSD1 MGA MGME1 MICU2 MIF MISP MIX23 MKI67 MKLN1 MMAB MMUT MNAT1 MOB1A MOB1B MOCS2 MPI MPLKIP MRPL12 MRPL15 MRPL21 MRPL23 MRPL35 MRPL38 MRPL4 MRPL47 MRPL9 MRPS12 MRPS17 MRPS2 MRPS22 MRPS23 MRPS27 MRPS28 MRPS35 MSH6 MSI2 MSN MSRB2 MT1E MT1H MT1HL1 MT1M MT1X MT2A MTAP MTBP MTERF3 MTHFD1 MTHFD2 MTMR14 MTOR MTPN MUC6 MYBBP1A MYH10 MYH14 MYH9 MYL6 MYL6B MYPOP MZT2B N4BP1 NAA10 NAA25 NACA NAP1L1 NAP1L4 NASP NCBP1 NCBP3 NCKAP1 NCOA5 NDUFA2 NDUFA3 NDUFA8 NDUFAB1 NDUFB11 NDUFB7 NDUFB9 NDUFS1 NDUFS3 NDUFS4 NDUFS6 NDUFS7 NDUFV2 NEDD4L NELFA NELFCD NELFE NEMF NEMP1 NEU1 NF2 NFATC3 NFKB2 NFX1 NGDN NGLY1 NHERF1 NHP2 NIBAN2 NIFK NIP7 NLRC5 NMD3 NME1 NME2 NOB1 NOL7 NOLC1 NOM1 NOMO1 NONO NOP10 NOP2 NOTCH1 NPB NPM1 NPM3 NPRL3 NR2C2AP NRBF2 NRDE2 NSA2 NSDHL NSF NSRP1 NT5C2 NTMT1 NUCKS1 NUCLEOLIN NUDC NUDCD1 NUDT15 NUP107 NUP133 NUP205 NUP85 NYNRIN OAS3 OAT ODR4 OR8D1 ORC1 ORC6 OSBPL11 OSBPL3 OSGEP OTUD4 OTUD6B OVCA2 OXSR1 P4HA2 P4HB PA2G4 PAAF1 PABPC1 PABPC4 PAK2 PALD1 PALLD PALM PANK4 PAPOLA PAPOLG PAPSS1 PARN PARP1 PATZ1 PBX2 PCBP2 PCGF6 PCMT1 PCNA PCNT PDCD11 PDCD2 PDCD5 PDCD6IP PDCL3 PDE12 PDHB PDIA3 PDLIM5 PEBP1 PES1 PEX14 PEX5 PFDN2 PFDN5 PFKP PFN1 PGAM1 PGBD2 PGK1 PHB1 PHB2 PHF13 PHF20 PHGDH PHLDB1 PHPT1 PICALM PIGS PINX1 PIP4K2C PISD PITRM1 PKIG PKLR PKM PKN1 PKN2 PLAU PLEC PLEKHF2 PLEKHM2 PLIN3 PLP2 PLPBP PM20D2 PMF1 PMM1 PMM2 PMVK PNN PNPO PNPT1 POC1A POC1B POLDIP3 POLE POLE4 POLR1B POLR1C POLR1D POLR1G POLR2A POLR2D POLR2E POLR2L POLR3K POLRMT POMP POP1 POP7 POTEE POTEI PPA1 PPA2 PPAT PPFIBP1 PPHLN1 PPIA PPIAL4G PPIC PPID PPIH PPM1G PPME1 PPP1R14B PPP1R2B PPP1R37 PPP1R9B PPP2R1A PPP3CB PPP3CC PPP4R2 PPP5C PQBP1 PRC1 PRDX1 PRDX3 PRDX4 PRDX5 PRDX6 PREB PREP PRKAG1 PRKAR1A PRKCA PRKCI PRKCZ PRKDC PRKRA PRKRIP1 PRMT3 PRMT5 PROSER2 PRPF19 PRPF4 PRPH PRPS1 PRPS2 PRPSAP1 PRRC2C PRSS3 PSAP PSAT1 PSIP1 PSMA2 PSMA3 PSMA5 PSMA6 PSMA7 PSMB3 PSMB6 PSMB7 PSMC2 PSMC3 PSMD1 PSMD10 PSMD12 PSMD4 PSMD6 PSMD8 PSME1 PSME3 PSME4 PSPH PTBP1 PTBP2 PTBP3 PTDSS1 PTGES2 PTGR3 PTMA PTP4A2 PTPA PTPN11 PTPN12 PTRH1 PTRHD1 PUDP PURB PWP1 PXN PYCR1 PYCR2 PYCR3 PYROXD1 QRICH1 RAB11B RAB11FIP5 RAB12 RAB21 RAB28 RAB35 RAB5C RAB6A RABEP1 RABGAP1L RABIF RAC2 RAC3 RACK1 RAD51C RAD54B RALY RAN RANBP1 RANBP2 RAPGEF6 RASA1 RASA2 RAVER1 RBBP7 RBM19 RBM22 RBM26 RBM27 RBM3 RBM33 RBM48 RBM7 RBM8A RBMS2 RBMX RBP1 RBX1 RCC1 RCL1 RECQL5 REEP5 REXO4 RFC1 RFC2 RFC4 RFK RHOC RHOG RIDA RIF1 RILPL1 RIN1 RIPOR1 RMI2 RMND5A RNASEH2A RNF114 RNF2 RNF214 RO60 ROCK1 ROCK2 RPA1 RPA2 RPAIN RPAP3 RPE RPL10 RPL11 RPL12 RPL13 RPL13A RPL14 RPL15 RPL17 RPL18 RPL18A RPL19 RPL21 RPL22L1 RPL23 RPL23A RPL24 RPL26 RPL27 RPL27A RPL28 RPL3 RPL30 RPL31 RPL32 RPL34 RPL35A RPL36 RPL36AL RPL4 RPL5 RPL6 RPL7A RPL8 RPL9 RPLP0 RPLP1 RPLP2 RPN2 RPP14 RPP38 RPP40 RPRD1A RPRD2 RPS11 RPS12 RPS14 RPS15A RPS16 RPS18 RPS19 RPS2 RPS21 RPS23 RPS24 RPS25 RPS26 RPS27A RPS27L RPS28 RPS29 RPS3 RPS3A RPS6 RPS6KA3 RPS7 RPS8 RPS9 RPSA RRAS RRBP1 RRP1 RRP15 RRP1B RRS1 RSL1D1 RSRC1 RTCB RTN3 RTN4 RUVBL2 S100A10 S100A16 S100A2 S100A7 SAFB SAFB2 SARNP SAYSD1 SBDS SCAF1 SCAMP3 SCFD1 SCLY SCO1 SCRIB SCRN1 SDC4 SDE2 SDF2 SDHB SDSL SEC11A SEC13 SEC14L2 SEC22B SEC24D SEC61B SEC61G SEH1L SEPHS1 SEPTIN10 SEPTIN11 SEPTIN6 SEPTIN7 SEPTIN8 SERBP1 SERF1A SERF2 SERPINB9 SERPINE2 SERPINH1 SF1 SF3A1 SF3A2 SF3B1 SF3B2 SF3B4 SF3B5 SFR1 SFXN4 SGTA SH3BGRL3 SH3BP4 SHKBP1 SHMT2 SHPK SHTN1 SIPA1 SIRT1 SIRT5 SKA1 SKA3 SKI SLAIN2 SLC12A2 SLC16A1 SLC25A4 SLC25A6 SLC38A1 SLC38A9 SLC44A2 SLC4A1AP SLC7A6 SLC7A6OS SLIRP SLMAP SLTM SMAD4 SMARCA4 SMARCAD1 SMARCC1 SMARCD3 SMCHD1 SMG7 SMG9 SMPD4 SMS SMTN SNAPC5 SND1 SNRNP200 SNRNP70 SNRPA SNRPA1 SNRPB2 SNRPC SNRPD3 SNRPF SNRPN SNUPN SNW1 SNX2 SNX5 SNX6 SOD1 SON SORT1 SP100 SPCS2 SPDL1 SPEN SPRED2 SPRYD7 SPTBN1 SPTY2D1 SRCAP SRM SRP14 SRP19 SRP72 SRP9 SRRM1 SRRM2 SRRT SRSF1 SRSF2 SRSF3 SRSF5 SRSF6 SRSF8 SRSF9 SS18 SS18L1 SSB SSR2 SSU72 STAM STAU1 STIP1 STK11IP STK25 STK26 STK38 STK38L STK39 STK4 STOML2 STRAP STRIP1 STRN3 STRN4 STX10 STX5 STX8 SUCLG2 SUGP1 SUGP2 SUGT1 SUN2 SUOX SUPT6H SURF4 SYF2 SYNCRIP SYNE2 SZRD1 TAB2 TAF10 TAF5 TAF8 TAGLN2 TASP1 TAX1BP3 TBC1D10B TBC1D12 TBC1D17 TBC1D2B TBCB TBCC TBL1XR1 TBL3 TCEA1 TCF20 TCF25 TCF7L2 TCOF1 TERF2 TES TEX2 TFAM TFRC TGM2 THAP11 THAP12 THOC1 THOC7 THUMPD3 TIGAR TIMCC TIMM13 TIMM8A TIMM8B TIMMDC1 TIMP2 TKT TLE2 TLK1 TMED1 TMED10 TMED4 TMED5 TMED7 TMEM131 TMEM141 TMEM165 TMEM230 TMEM256 TMOD3 TMPO TMSB10 TNFAIP2 TNFRSF10B TNKS2 TNRC6C TOE1 TOLLIP TOM1 TOMM20 TOMM22 TOMM40 TOMM5 TOMM70 TONSL TOP1 TOP2A TOP3A TOPBP1 TP53BP1 TPD52L2 TPI1 TPP1 TPP2 TPR TPRN TPT1 TRAF2 TRIB1 TRIM25 TRIM28 TRIM56 TRIO TRIP12 TRIP4 TRMT1 TRMT112 TRMT13 TRMT5 TRMT6 TRRAP TRUB1 TSC22D1 TSEN2 TSEN54 TSR1 TTC27 TTC4 TTF1 TTF2 TTI1 TTI2 TTK TTLL11 TUBA1A TUBB TUBB2A TUBB3 TUBGCP2 TVP23B TWF1 TWF2 TXLNA TXLNG TXN2 TXNDC17 TXNDC5 TXNDC9 TXNL1 TXNRD2 TYW3 TYW5 U2AF2 UBA1 UBA2 UBA52 UBA6 UBAC2 UBAP2L UBASH3B UBE2C UBE2D2 UBE2E2 UBE2G1 UBE2I UBE2K UBE2O UBE2Q1 UBE2S UBE2T UBE4B UBL5 UBOX5 UBR2 UBR3 UBR5 UBR7 UBTF UBXN1 UBXN4 UBXN7 UCHL3 UCK1 UCK2 UCKL1 UFC1 UGP2 UHRF1 UMPS UNC45A UNC50 UQCC6 UQCRHL URI1 USO1 USP10 USP13 USP14 USP15 USP19 USP22 USP25 USP3 USP47 USP5 USP7 VAMP3 VANGL1 VASP VCF1 VCL VCP VCPIP1 VDAC1 VDAC2 VMA12 VPS18 VPS33B VPS35 VPS35L VPS4A VPS51 VPS72 VPS8 VTA1 VTI1B VWA8 WASHC4 WASL WDCP WDFY1 WDR11 WDR12 WDR43 WDR74 WDR83OS WNK1 WWP2 XPA XPO1 XPO5 XPO7 XRCC5 XRCC6 YARS2 YBX1 YBX3 YIF1A YIF1B YTHDC2 YTHDF1 YTHDF2 YTHDF3 YWHAE YWHAG YWHAH YWHAZ ZBTB10 ZBTB48 ZBTB7C ZC3H11A ZC3H14 ZC3HAV1 ZCCHC8 ZFAND5 ZFAND6 ZFP91 ZFR ZFYVE16 ZHX3 ZMIZ1 ZMYM3 ZMYM4 ZNF146 ZNF185 ZNF280B ZNF512 ZNF589 ZNF622 ZNF638 ZNF668 ZNF692 ZNF705B ZNF740 ZNF830 ZW10 ZYX

Column: mmc2.xlsx-All_S6_Table_neo_N-term-Unnamed_3
Caption: Supplemental Tables S1–S10 and S12
Genes (586): ABCE1 ABCF2 ACIN1 ACTB ACTL6A ACTN1 ACTN4 AGFG1 AHCYL2 AHNAK AHNAK2 AHSA1 AHSG AKAP12 AKAP9 AKT1S1 ALDOA ALKBH6 ALYREF AMFR ANKRD17 ANKRD54 ANXA1 ANXA5 AP2A2 ARCN1 ARFGEF1 ARID2 ARK2N ARMC10 ARPC5 ARPC5L ASMTL ATF7 ATG14 ATP5F1B BAG6 BAIAP2 BAZ2A BCAP31 BCAS2 BCL9L BCLAF1 BLM BNIP2 BOD1L1 BOP1 BRF1 BUD13 C19orf33 C9orf78 CALD1 CALM2 CAMSAP3 CAPRIN1 CASC3 CASP3 CASP7 CASP8 CAST CBL CBLL1 CCAR2 CCDC124 CCDC32 CCDC6 CCNT1 CDC27 CDC37 CDC50A CDC5L CDCA2 CDCP1 CDK6 CDYL CELF1 CFAP36 CFL1 CHAF1A CHD3 CHD4 CHEK1 CIAPIN1 CISD3 CLIC1 CLINT1 CLTA CNN2 COG4 COPA COPS9 CORO1B CPSF6 CPSF7 CSDE1 CSTF3 CTCF CTNNB1 CTNND1 CTSL CTTN CUTA CYB5B DAGLB DDX1 DDX24 DDX41 DDX42 DDX46 DDX54 DFFA DGCR8 DHX15 DHX9 DIP2B DIS3L2 DNAJB4 DNMT1 DOCK5 DOCK7 DOHH DPF2 DSP DST DYNC1H1 DYNC1LI1 ECE1 EEF1A1 EEF1A2 EEF1B2 EEF1D EEF2 EHBP1L1 EHMT1 EHMT2 EIF2AK2 EIF3B EIF3C EIF3J EIF4A1 EIF4B EIF4EBP1 EIF4EBP2 EIF4G1 EIF4H EIF5 EIF5A EIF5A2 EIF5B ELFN2 EML4 ENO1 EPB41 EPN2 EPOP EPRS1 ERF ERI1 ESF1 ESYT1 ETFB EZR FAM120A FASN FIP1L1 FKBP5 FLNA FMNL2 FOXJ2 FUBP1 FUBP3 FUS FXR1 FXR2 GABPB1 GAK GAPDH GAPVD1 GARS1 GART GBF1 GEMIN5 GLO1 GLRX3 GNL1 GNL2 GOLGA2 GOLGA3 GOT2 GPATCH4 GPKOW GRSF1 GSDMD GTF2B GTF2H1 GTF2I GTF3C2 GTF3C4 GTSF1 H2BC5 H4C1 HBS1L HCFC1 HDAC1 HDAC7 HGS HNRNPA0 HNRNPA1 HNRNPA1L2 HNRNPA2B1 HNRNPC HNRNPD HNRNPH2 HNRNPH3 HNRNPK HNRNPUL1 HNRNPUL2 HOOK1 HSP90AA1 HSP90AB1 HSP90B1 HSPA2 HSPA5 HSPA8 HSPB1 HSPD1 IK IL18 ILKAP IMMT INF2 IQGAP1 IRF2BP2 IRF2BPL IRS1 ISCA2 IST1 ITGB4 ITPRID2 IVNS1ABP JPT1 JUP KARS1 KHDRBS1 KHSRP KLC3 KMT2A KPNA2 KPNA4 KRI1 KRR1 KRT18 KRT19 KRT7 KRT8 LAMTOR1 LAMTOR3 LARP1 LARP4 LARP4B LETM1 LIMA1 LIMD1 LIN9 LMNB1 LMNB2 LNPEP LRBA LRRC42 LRRC47 LRRFIP1 LRRFIP2 LSM3 MACF1 MAGED1 MAP1S MAP2K1 MAP4 MATR3 MBNL1 MCM3 MCM4 MCM5 MCM6 MCMBP MDC1 MED14 MEPCE METAP1 MFF MGA MICAL1 MISP MKI67 MKRN2 MLF2 MNAT1 MPRIP MSN MTBP MTDH MTOR MTREX MYBBP1A MYH10 MYH14 MYH9 NAA15 NACA NAP1L1 NAP1L4 NCAPH NCBP3 NCOA5 NEDD4 NELFA NELFCD NFKB2 NHERF1 NHLRC2 NHP2 NIBAN2 NONO NOP2 NPM1 NSFL1C NSMCE3 NTMT1 NUCKS1 NUCLEOLIN NUDCD3 NUFIP2 NUMA1 NUP153 NUP205 NUP214 NUP93 OSBPL3 PABPN1 PACSIN2 PAICS PAK2 PAK4 PALLD PALM2AKAP2 PATJ PAWR PCBP1 PCM1 PDAP1 PDE12 PDP1 PFN1 PHLDB1 PIP4P1 PKM PKN1 PLCB3 PLEC PLEKHM2 PLIN3 POLR2F POLR2I POMP POP1 POTEE POTEI PPA1 PPAN PPFIA1 PPFIBP1 PPHLN1 PPP1R12A PPP1R13L PPP1R9B PRKAR1A PRKDC PROSER2 PRRC2A PRRC2B PSIP1 PSMA5 PSMC2 PSMC3 PSMC5 PSMD12 PSME3 PTMA PTMS PTPN12 PXN QRICH1 RAB3B RACGAP1 RAD21 RAD23B RALY RAN RANBP2 RASSF8 RBBP6 RBBP7 RBM14 RBM22 RBM26 RBM27 RBM33 RBM39 RBM8A RDX REPS1 RER1 REXO4 RIF1 RIOK1 ROCK1 RPAP3 RPF2 RPGRIP1L RPL18 RPL19 RPL5 RPL7A RPLP2 RPRD2 RPS18 RPS20 RPS21 RPS27A RPS3 RPS4X RPS6KA4 RRBP1 RRM2 RRP1 RRP12 RRP15 RSPRY1 RSRC1 RTKN RTN4 SAFB2 SAMD4B SAV1 SCAF1 SCAMP1 SCOC SCRIB SDE2 SEC13 SEC24A SEPTIN9 SERPINE2 SF3A1 SF3B1 SF3B2 SFPQ SFSWAP SH3PXD2B SHTN1 SLC12A2 SLC16A1 SLC38A1 SLMAP SLU7 SMAD2 SMARCA4 SNAP23 SNAP29 SNRNP200 SNRPC SNW1 SNX2 SON SP1 SP3 SPAG9 SPECC1 SPTAN1 SPTBN1 SRCAP SRP68 SRRM2 SRSF3 STIP1 STK24 STK39 STRN STRN3 STX7 STX8 SUGP1 SYF2 SYNCRIP SYNE2 TAF15 TARDBP TASP1 TBC1D10B TBC1D4 TBCC TBL1XR1 TCEA1 TCF25 TCOF1 TEPSIN TGS1 THOP1 THUMPD3 TJP3 TLN1 TMPO TMSB10 TOM1 TONSL TOPBP1 TOR1AIP1 TOR1AIP2 TP53BP1 TPD52L2 TPI1 TPR TRIM28 TRIP12 TRIR TSR1 TTI2 TUBA1A TUBB TUBB2A TUBB3 TUBGCP2 TWF1 TXLNA TYMS U2AF2 UBA3 UBAP2 UBAP2L UBE2I UBE2O UBE4A UBE4B UBR4 UBTF UBXN4 UHRF1 UMAD1 URI1 USO1 USP10 USP19 USP5 VAMP3 VAMP8 VAPA VAT1 VCPIP1 WARS1 WASF2 WASHC2A WDCP WDR3 WDR44 WRAP53 XRCC5 XRCC6 YBX1 YBX3 YIPF3 YIPF5 YTHDF1 YTHDF2 YTHDF3 YWHAE YWHAZ ZBTB10 ZBTB48 ZC3H18 ZC3HAV1 ZCCHC8 ZDHHC5 ZFYVE16 ZMYM3 ZNF24 ZNRD2
